Source: Rummagene, which extracts columns of genes from supplementary tables. Genes are given as human symbols even where the study used another organism, and not in the table's order.

Genes (728): AASS, ABCB4, ABCB5, ABCC2, ABCC8, ABCC9, ABHD5, ACADVL, ACSM3, ACTN1, ADAM22, ADAM28, ADAMTS6, ADD2, ADGRA2, ADIPOR2, AGK, AGPAT4, AGPS, AIF1L, AIFM2, AK1, AK2, AKAP8L, AKR1B1, ALAS1, ALDH18A1, ALDH2, ALDH3A2, ALG1, ALOX5, ALS2, ALX4, ANGEL1, ANKIB1, ANKRD27, ANKS1A, ANLN, ANO8, AOC1, AP2B1, APBA2, AQR, ARAP2, ARF5, ARHGAP31, ARHGAP33, ARHGAP44, ARHGEF5, ARL2BP, ARSD, ARVCF, ARX, ASB4, ASCC2, ASNS, ASTE1, ATF6, ATG2B, ATOSB, ATP11B, ATP1A2, ATP2B4, ATP2C1, ATP6V0A1, ATP6V0B, ATP6V1D, ATP8B4, AVPI1, B4GALT7, BAD, BAIAP2L1, BAZ1B, BAZ2A, BCKDK, BCL7B, BID, BIRC5, BMAL2, BOD1L1, BPIFB2, BRCA1, BRMS1L, BTAF1, C1orf54, C3orf52, C4BPB, C8B, CACNA1G, CACNA2D2, CACNG3, CALCOCO1, CALCR, CAMK1G, CAMK2A, CAMKK1, CAPN1, CAPN6, CARD10, CASP10, CASP2, CASS4, CBLN4, CCDC124, CCDC28A, CCDC88C, CCL26, CCN5, CCR6, CD22, CD38, CD4, CD44, CD68, CD74, CD99, CDC27, CDC42, CDH1, CDH10, CDH7, CDKL3, CEACAM4, CELF4, CELSR3, CENPQ, CERK, CFH, CFLAR, CFTR, CHAT, CHD8, CHFR, CHI3L2, CHPF2, CKM, CLCA1, CLCA4, CLDN11, CLEC16A, CLPTM1, CLXN, CNTLN, COL11A1, COL16A1, COL17A1, COL9A2, COPZ2, CORO2A, COX10, COX15, CPS1, CREBBP, CREM, CRLF1, CRMP1, CROT, CRYBB3, CSDE1, CSTA, CSTF1, CTSA, CUL3, CYB561, CYBA, CYP24A1, CYP26B1, CYP3A43, CYP46A1, CYP51A1, CYTH3, DAPK2, DBF4, DBNDD1, DCN, DCT, DDX11, DEF6, DEPDC1, DEPDC1B, DERA, DGAT2, DHX33, DHX40, DHX8, DLEC1, DLX3, DLX6, DNAJA3, DNAJC11, DNAJC25, DNTTIP2, DPEP1, DPF1, DPM1, DVL2, DYNC1I2, EDC4, EDEM2, EHD2, EHD3, EIF4G2, ELAC2, ELOVL1, ENPP4, EPDR1, EPHA3, ETV1, ETV7, EXTL3, FAM13B, FAM168A, FAM184B, FAR2, FARP2, FBXO42, FBXO7, FBXW11, FBXW4, FGFR2, FGR, FIRRM, FKBP4, FMO1, FMO3, FNIP2, FOXC1, FOXN3, FSD1L, FUBP3, FUCA2, FUNDC1, GABARAPL2, GABRA1, GAL, GALC, GAS7, GCFC2, GCLC, GDAP1, GDE1, GGCT, GID8, GINM1, GIPR, GLA, GLP2R, GLT8D1, GNAI3, GNMT, GOLGA5, GOPC, GPATCH1, GPRC5A, GRN, GSTZ1, GTF2IRD1, GUCY1B1, GYG2, HACL2, HCCS, HEATR5B, HEBP1, HEBP2, HECW1, HES2, HEXB, HFE, HGF, HHAT, HHATL, HIRA, HIVEP2, HMGB3, HOMER3, HOXA11, HOXC8, HS3ST1, HSF2, HSPB6, IBSP, IBTK, ICA1, ICAM1, ICAM3, IDS, IFFO1, IFNG, IFNGR1, IFRD1, IFT27, IFT88, IL17RB, IL20RA, IL32, ISL1, ISYNA1, ITGA2B, ITGA3, ITGAL, ITIH4, JAG1, JARID2, KARS1, KCNG1, KCNK2, KDM1A, KDM7A, KIF16B, KIF26A, KLHL13, KMT2E, KPNA6, KRIT1, KRT33A, LAMB1, LAMP2, LAP3, LAPTM4A, LARS2, LAS1L, LASP1, LDAF1, LGALS14, LIG3, LILRA1, LIMS2, LMAN2L, LPAR2, LRP1, LRRC23, LRRC7, LYPLA2, LYRM2, M6PR, MAD1L1, MAN2B2, MAP2K7, MAP3K20, MAP4K3, MAPK1, MAPK6, MAPK9, MARCO, MARK2, MARK4, MASP2, MATK, MAVS, MBTD1, MBTPS2, MCOLN3, MCUB, MCUR1, MDH1, MED24, MEGF9, METTL13, METTL24, MFAP3, MFNG, MGLL, MGST1, MIB1, MKNK2, MKS1, MLN, MLXIPL, MMP25, MNAT1, MOXD1, MPC1, MPO, MRC2, MRE11, MRI1, MRPS24, MSL3, MTA3, MTMR11, MTMR7, MVP, MYCBP2, MYH13, MYL6, MYLIP, MYO3B, MYO9A, MYOC, MYOM2, NANOG, NAT14, NCAPH2, NCDN, NDUFAB1, NDUFAF7, NDUFB4, NECAB2, NEDD4L, NEXMIF, NFIX, NFYA, NHERF2, NID2, NIPAL3, NISCH, NLE1, NLRP1, NLRP2, NOP58, NOS2, NOX1, NPC1L1, NR1H4, NRDC, NSMAF, NT5C2, NTHL1, NTN1, NUBP2, NUP50, NUTF2, OFD1, OPHN1, OPN3, OSBPL5, OSBPL7, OTX1, PAF1, PAGE4, PAIP2, PAX6, PCSK5, PDK2, PDK4, PER3, PEX3, PGK1, PGLYRP1, PHF12, PHF20, PHF23, PHF5A, PHF7, PHKA1, PHLDB1, PHPT1, PHTF2, PIAS1, PIGQ, PIK3C2A, PIK3C3, PKD1, PKP1, PLAUR, PLEKHH1, PLXNA2, PLXND1, PNKP, PNPLA4, PNPLA6, POLA1, POLA2, POLDIP2, POLR1B, POLR1H, POLR2B, POLR2J, POLR3B, PON1, POU2F2, PPP1R12A, PPP1R15A, PPP1R3F, PPP2R5B, PRDM11, PREX2, PRICKLE3, PRKAR2B, PROM1, PROZ, PRSS22, PSG8, PSMA4, PSMB1, PSMC4, PSME4, PTBP1, PTGS2, PUM2, QPCTL, R3HDM1, RAB27B, RABEP1, RABGAP1, RAD18, RAD51, RAD52, RAE1, RALA, RALBP1, RANBP9, RARB, RB1CC1, RBBP7, RBM5, RBM6, RECQL, REV3L, REX1BD, REXO5, RFC1, RGPD5, RHBDD2, RHBDF1, RHOBTB2, RIF1, RIMS1, RIOK2, RNF10, RNF14, RNF216, RNF4, ROGDI, RPAP3, RPL22, RPL31, RPS16, RPS6KB1, RPUSD1, RRP12, RWDD2A, SARM1, SCIN, SCMH1, SCN4A, SCYL3, SEC61A1, SEC62, SEL1L, SELE, SEMA3A, SEMA3F, SEMA3G, SERPINB1, SET, SF3B2, SFSWAP, SFTPA1, SGCG, SH2D2A, SH3BP1, SH3TC1, SH3YL1, SIRT2, SLC10A1, SLC11A1, SLC16A10, SLC17A1, SLC17A9, SLC22A16, SLC25A12, SLC25A13, SLC25A3, SLC25A39, SLC25A43, SLC25A5, SLC30A9, SLC4A1, SLC6A7, SLC7A14, SLC7A2, SLC9A7, SMAP1, SMARCD1, SMR3A, SMYD1, SNAPC1, SNRPB2, SNRPD3, SNX10, SNX11, SNX13, SOD2, SOX8, SPA17, SPAG9, SPATA20, SPDL1, SPHK2, SPI1, SPOP, SPPL2B, SPRTN, SQLE, ST3GAL1, ST7, ST7L, STAB1, STMN4, STON1-GTF2A1L, STPG1, STS, STX7, STYK1, SULT2B1, SYN1, SYPL1, SYT1, SYT13, SYT7, TAC1, TACC3, TAF2, TARBP1, TBC1D20, TBXA2R, TCOF1, TDRD1, TEAD2, TEAD3, TESC, TESK2, TFAP2B, TFB1M, TFE3, TFPI, TG, TGFBI, THAP3, THSD7A, TIE1, TIGAR, TIMP2, TKTL1, TLL1, TLL2, TM7SF3, TM9SF1, TM9SF3, TMED1, TMEM132A, TMEM147, TMEM176A, TNFRSF12A, TNFRSF17, TNFRSF1A, TNFRSF9, TNMD, TNPO1, TNRC6B, TP63, TPSD1, TRAF3IP3, TRAF4, TRAF5, TRAM2, TRAP1, TRAPPC6A, TREM2, TRIM14, TRIM25, TRIP11, TRIT1, TRMT11, TRPM5, TSPAN6, TSPO, TSPOAP1, TTC22, TTC39A, TXLNA, TYROBP, UBA6, UBE2D4, UBE3C, UBFD1, UBR2, UFL1, UFSP2, UIMC1, UNG, UPF1, UQCRC1, USP28, UTS2, VCL, VMP1, VPS13D, VPS41, VPS50, VRK2, VSIG2, VTI1B, VWF, WAS, WBP4, WDR18, WDR54, WIZ, WNT16, WWC3, WWTR1, YBX2, ZBTB17, ZBTB32, ZC2HC1A, ZC3H14, ZC3H15, ZC3H3, ZDHHC6, ZFHX4, ZFX, ZFY, ZFYVE21, ZIC2, ZMYND10, ZMYND11, ZMYND12, ZNF195, ZNF207, ZNF275, ZNF280C, ZNF37A, ZNF532, ZNF582, ZNF85, ZRANB1
Column: Table_1.XLSX-Sheet1-ID
Caption: was identified, including 183 genes up-regulated and 552 genes down-regulated in the high-TMB group (**Supplementary Table 1**)  Click here for additional data file

Paper: PMC7531222
